Paper: PMC13733973
Gene lists read by software from the paper's tables and supplementary files (Rummagene). Names were converted to human gene symbols, whatever the organism studied; row order is not kept.

Column: media-1.pdf-0-Gene_ID
Genes (22): TCP11L1, MAP6, ZNF846, TARP, SLC25A11, NLRP12, ZDHHC24, JAML, TRIM7, DOCK3, THAP12, HAUS7, ALOX12B, L1TD1, ZMYM6, ZNF251, SPTLC2, NOL9, CD84, MOG, FCRLA, TMEM185A
